Paper: PMC6436758
Source: Rummagene, which extracts columns of genes from supplementary tables. Genes are given as human symbols even where the study used another organism, and not in the table's order.

Column: pgen.1008057.s013.xlsx-comp_846_503_zscore_table_stall-Unnamed_0
Genes (60): DPCD SEC63 ATP5MK SUMF2 ACSF2 TM4SF4 EMC7 DHFR PLEKHA5 ERG28 TGFBI MST1 GDI2 TPP1 PDE3B HSD17B11 BRI3BP BRF1 RAB3GAP1 ADAM10 PRKAR2A PCSK9 ARF1 EEF1B2 RPL27 PCBP2 CTBS PCBP1 TOB2 LTBP3 TM2D3 CTSA CD99 MPZL1 IFT25 NAGA CDO1 APOH LRP8 DNAJB9 NDUFB8 PODXL2 TMX2 DAD1 MKKS POP7 PTP4A1 PLA2G15 SSR4 MAPRE1 NME1 MDK GDI1 AMBP POGLUT1 KDELR3 BCAP31 RPS15A SERINC1 USO1

Column: pgen.1008057.s019.xlsx-Sheet1-Unnamed_0
Genes (7): PELO HBS1L ALYREF ASCC2 NEMF ASCC3 UBR5

Column: pgen.1008057.s020.xlsx-Figure_3A-Unnamed_0
Genes (9): UBR5 HSD17B10 ZNF622 ALYREF EIF6 ASCC2 HBS1L NEMF ASCC3

Column: pgen.1008057.s020.xlsx-Figure_6D-Unnamed_0; pgen.1008057.s020.xlsx-Figure_S6B-Unnamed_0
Genes (6): ASCC2 UBR5 ASCC3 HBS1L NEMF ALYREF

Column: pgen.1008057.s020.xlsx-Figure_S7-Target
Genes (16): DDX39A PCBP1 NCBP1 YTHDC1 URM1 DHX34 CNOT10 UPF1 ASCC2 NCBP2 ELP4 SMG1 MAGOHB ALKBH8 CHTOP UBR5

Column: pgen.1008057.s014.xlsx-comp_lintneretal_final-Unnamed_0
Genes (22): SUMF2 CDH1 PLA2G15 PCBP1 BCAP31 PCBP2 PODXL2 DPCD MST1 PCSK9 LTBP3 USO1 CD99 RPL27 SUMF1 MDK IFI30 BRI3BP NAGA EMC7 HSD17B11 CCR1
